Gene lists read by software from the paper's tables and supplementary files (Rummagene). Names were converted to human gene symbols, whatever the organism studied; row order is not kept.

Genes (11): CEACAM16 COL11A1 COL11A2 COL2A1 OTOA OTOG OTOGL STRC TECTA TECTB TUB
Column: fneur-16-1630549.nxml-Table_1-Gene

Paper: PMC12399869
